Paper: PMC11370600
Source: Rummagene, which extracts columns of genes from supplementary tables. Genes are given as human symbols even where the study used another organism, and not in the table's order.

Column: media-1.pdf-16-SMARCC1
Genes (19): DPF1 DPF3 DPF2 BCL7B SS18L1 BRD7 ACTL6A ACTB BCL7A BICRA SMARCD2 SS18 SMARCE1 BCL7C SMARCB1 ACTL6B PHF10 SMARCD3 SMARCD1
